Paper: PMC9297641 (part 36 of 92)
Source: Rummagene, which extracts columns of genes from supplementary tables. Genes are given as human symbols even where the study used another organism, and not in the table's order.

Column: 12920_2022_1306_MOESM3_ESM.xlsx-GO_gene_sets_used_in_the_GSEA-Unnamed_86
Caption: Additional file 3. GO and KEGG gene sets used in the GSEA
Genes (1547): JUN, MDH2, YAP1, ETV2, MED4, PSMB10, NUP88, TULP3, GSK3B, NPHS2, ACP5, SLC22A13, GALNT2, PTGS2, ETHE1, BECN1, KRT24, SLC6A11, ADAMTS10, FLNA, GNAI3, HELB, HSPB1, KLHL9, ACTN4, MN1, LRRC32, ANTXR2, FOXC1, PEX3, SLC5A5, DACT1, ITPR1, CCDC47, TNFAIP3, KIF7, CDC25C, LEP, TPR, COL6A3, AMN, VPS18, PSMD2, HOXD9, AGRP, HSP90AA1, SFXN3, RPL10, EFNA1, BMPR1A, GRIN2A, BCL2, CRB1, KCNK16, EDAR, TWIST1, COL4A1, RPS14, TGFBI, PACSIN1, POLR1C, BIK, DPEP1, HPX, LRP8, PIK3CG, EIF2AK4, PRKAG1, ARG1, MEGF9, SLC39A14, PF4, MAL, KRTAP3-3, C6, APOLD1, MANBA, CALR, SPEN, GAPDH, FOS, FLCN, IL7R, NUP205, COBL, WNT7B, ALS2, CNOT7, HP, ACBD5, ELAC2, APP, ATP7A, SLC2A3, TMEM63A, NDUFB10, LGMN, TCN2, AFF2, SLC25A22, PTPRG, CBL, PITX1, PLXNA1, SET, SMARCD1, CACNG1, CNTNAP1, SIRT1, HPS4, INPP5F, TSC2, GRAMD1A, AKT2, IFT88, RFXANK, CDH15, SEC24D, HSP90AB1, KIF22, MEFV, GANAB, PSME1, CACNA1H, PLSCR1, JAK2, MLX, DDHD1, HMOX1, ABAT, BRAF, CDH20, SCRIB, FBN1, PLCH1, MCM5, PLAA, TIAM1, GABRD, BDKRB1, METTL4, CARD9, ZDHHC13, ECE1, ALMS1, GDF5, SLC15A2, FCER1G, SMYD3, ARFGAP1, C3AR1, SCARB2, POLR1B, NCR1, CERKL, TMEM127, CYFIP2, METTL2A, MEN1, SPRED1, ATAD3A, ECT2, BNIP3, SHMT2, GPR15LG, USP34, RBBP5, SOCS2, GCG, WDR26, MYLK, SOX15, POMT2, ALS2CL, MS4A1, VAV1, PPFIA3, SNRPN, LEF1, LIMK2, VEGFB, ACTG1, ZNF276, DMPK, ISYNA1, THOC3, JAK1, GZMH, CDK5RAP2, DDX18, PPP2R1A, IRS2, INTS1, SLC13A2, SHANK3, ODC1, BTK, CXCR3, POLA1, KEL, MAG, PTAFR, RYR1, NKX2-6, COCH, KRTAP9-2, CSPP1, TNFSF4, TBC1D20, ENO1, TGFBR1, SLC9A6, CACHD1, VAC14, AGRN, BIRC2, NSFL1C, PARP10, PLCB2, APC, ST14, CASP10, ACO2, FRAS1, CAV1, DPM2, RAB23, TMEM67, RUNX2, CORO1C, NAV3, PORCN, SLC13A5, BTG2, ITGB1, ENPP1, GRSF1, STAR, PREPL, PPME1, BCL3, MED12, XPC, RBPJ, TRAPPC4, BICD2, PDE4D, LMNA, BMP5, PIK3CA, MKRN3, PPARG, MRPL17, FBXO22, AHI1, PKP1, KCNQ1, PELI2, IL12A, MYOC, CD47, ELN, HSPA1A, MID1IP1, BMP2, MX1, MYO5C, USP8, GATA4, ICOS, FFAR3, IQGAP1, DHX16, RERE, PIP5K1A, DHCR24, CHMP2A, NFIC, TUFM, TIFAB, NIN, POLR3A, DCLRE1C, MAP1B, ATP6V1E1, TMEM11, IL10RA, SLC25A4, IGF1, LMX1B, ITM2C, EBP, CD40, PARVB, TERT, HLA-DPA1, STX11, POLG2, ITPKB, CIITA, CCDC8, CREB3L2, ZP3, SP3, MRPL49, ARX, GLS, UBAP2L, STAT4, XRCC6, PPP1R9A, ERCC3, HERC2, FASLG, CNTNAP2, HSD11B2, RBM22, MYSM1, LCK, SLC39A13, RPP21, RPA2, NNAT, CSRP2, PINX1, SLC39A8, ACSL3, SPTBN4, SCP2, IFIH1, SERAC1, SMARCB1, CALM1, THOC1, WDR19, RNF20, SMARCA4, RRAGD, XYLT2, SERINC2, NFE2L2, IDE, NSDHL, NBN, SNX4, KIF25, SKIC2, PTPN6, PI16, PSMC3IP, PAFAH1B1, CHD4, FOXE1, TALDO1, SEMA5B, INS, SERPINE1, CNIH2, WDR4, USP40, ADSL, PLA2G3, CDH1, PTTG1IP, PAX2, FGF1, PARD6B, ERCC8, NR0B1, ZDHHC1, SH2B1, ELOVL5, IL18, RAB3B, DCHS1, MTHFR, ZNF658, GFM1, GOT2, SMAD4, GPRASP1, DAAM1, SMPD1, CCL3L1, GALC, JMJD1C, RPS3, VCP, NDUFS2, EFEMP2, PLCL2, TRAIP, PIGW, TRPS1, FGFR3, ATG4B, LIN7B, EWSR1, PTPRN, PLA2G10, CXCL11, ILF2, CCBE1, KCNAB1, RPS6KA3, TMEM126A, SACS, TNPO2, ZNF609, CLCN7, TBPL1, CEP290, HPCAL4, PLN, SMCHD1, RGS2, RNF26, DNMT3B, HSPA2, VPS13A, DNAJC7, VPS13D, ACVR2A, SLC4A1, ELK1, BUB3, NOTCH2, CAPG, EGFR, RTN2, TP53INP2, RABL3, MRPL23, DGAT2, PSMD4, MCTP2, SCD5, LAPTM4B, EIF4E, SAMM50, TAGLN2, CALM3, CNBP, STEAP3, USP45, XK, PITX2, PPP5C, LHX1, SLC7A7, ADAM17, NDUFV1, PML, RFNG, GABRB3, RNF31, SKI, OAZ3, NLGN1, NKIRAS1, MARS2, PIGA, PTPN23, RBM8A, PSMB3, NLGN2, DYRK1A, VWF, FERRY3, OPN3, IFT54, EXOSC7, HEXA, MEGF8, BMP6, IL6, ARIH1, ZNF81, GALNS, MYO10, RPL26, UQCRFS1, SOCS3, TERF2IP, MAPK7, RPS21, DMGDH, ST3GAL1, GATA1, LMNB1, RCOR3, TNPO1, RPS16, ZBTB17, TWIST2, CC2D1A, STXBP1, DNAL1, CDC37L1, PPP3CC, GHSR, FURIN, TAF1A, FRZB, RPL5, AKR7A2, SLC25A14, CTLA4, TRIO, DKK3, CTDP1, BSCL2, AAK1, HIC1, CAMK2G, SMARCAL1, NTRK2, RPS10, ABCD4, HELLS, SGSH, NCAPG2, ATN1, YWHAG, PMM2, CUL3, FBXO31, SPP1, VANGL2, MAT2A, FGF20, PBX1, HLA-F, PEPD, PDXP, SFRP1, BRCA2, PURA, ZNF580, MRPL38, KCNK9, UTP15, JARID2, KIF1B, CDC27, KLF7, CDC42EP4, NIPBL, SFRP2, CFAP418, THAP1, ERBB2, OPA3, CDKN2B, OXTR, TP53, NCK1, XBP1, PDE6A, LARP7, PTCH2, FGF17, NPLOC4, PSMA7, RHOC, SLC4A2, SQSTM1, CCDC40, SRY, OTOG, HLA-DPB1, SPCS2, SERPINE2, MSN, NR1D2, PNPLA8, SS18, BUB1, MYO5A, KLHL7, PLK1, CXCL16, SLC1A4, ATP2B3, COXFA4, KCNK1, CNKSR2, UBE2B, DBT, GABRA2, DNASE1, CDK5R1, SMC3, EED, CD19, ITGB4, ATP2A1, PEX7, MBNL1, ROCK1, NDRG4, AKR1C3, CD3E, AZU1, AMFR, BNC2, SH3BP1, POLE, EPHA3, MFAP5, TRAM1, PLP1, PLCB1, NTF3, GART, RAB18, KRTAP10-8, EIF2S3, RPGR, INSR, WNK3, MAP2K1, ZNF146, MBD5, ATP12A, ID3, SH3GLB1, CAMK2N1, AQP1, LAMA2, GPRC5B, CDK10, TNFSF12, NPM1, SMURF1, OR8D1, UBE2A, VILL, TAF9, IL23A, NMD3, EIF2B4, OBSL1, RIC8A, FUBP1, TTLL4, ADIPOQ, PHLDA2, ZFX, INVS, FTO, HDGF, IFI16, ZBTB20, RPUSD4, ATF5, RPA1, CLN6, HCLS1, SIM1, SERPINH1, MED18, ACTR10, THBD, CHST11, PRRT2, DUSP6, RTN4, NDUFA3, MCOLN2, LAX1, SDC1, OR6V1, DDX31, SLC25A43, SLC24A2, TPI1, PRNP, SMS, F8, MAP3K4, RPL7, SPHK1, XPO1, ATP6V1B1, BAZ1B, B4GALT7, PSMD1, ASGR1, RPS15A, ZNF304, MLH1, EIF2AK3, NRBP2, SERINC5, ATRX, HAP1, PSMC4, BSG, ATP1B1, CD4, PIGH, PSMC6, HLA-DRB1, TOR1B, TARBP2, TSC1, PPP1R3E, KDR, MSH3, ERCC6, FCER2, INCENP, NDUFA9, PABPC3, NTHL1, PON2, TIPRL, SPRED2, DVL3, ACAD9, PSMD13, GNL3, DKC1, PAK3, NEDD4, SLC25A23, MAPK8IP1, ARHGDIA, F2RL1, PMAIP1, FBXO7, MCOLN3, DUSP5, IGHMBP2, TTLL1, PPP3CB, ABCB7, FEN1, IKBKB, PTK7, TAF10, STEAP4, ABCA2, BCL6, SEMA4A, SHMT1, PEX14, ZNF749, RPS4X, HIF3A, HADHB, DRC9, NPC1, KLF4, SRC, TAF5L, EDN1, IGFBP5, TBX6, EPHB4, EFNB2, HDAC3, FBXL4, ERCC4, GRIK2, NACA, MCF2L2, CRLF1, ABCC11, PTPRM, PLOD3, JUP, SDHA, SREBF1, NEUROD2, GRK5, TNF, PYGM, FZD3, TGFBR2, PHB1, CCL21, NDUFS1, ZNF449, ITGA2, HDC, ENY2, SLC8A3, HSPG2, MMP14, IRF3, TYROBP, NIPA1, PLEKHB2, PDE3A, EVL, MPV17, NDUFAF1, PDE6G, DPY19L2, TMED5, FLAD1, HTR3A, PCSK6, CLDN18, TIAM2, LIMK1, FBXL3, OGT, DYNC1H1, SMAD5, MORC2, CDKN1C, FXR2, MST1, GMNN, GNA11, CELSR3, THG1L, FKBP1B, PTPRS, RPL11, CASK, BLK, SPHK2, ERBB3, SMAD7, NUAK1, RARG, INHBB, CCND2, SPAST, NFKBIL1, EP300, HRAS, HIPK2, EPHB1, CACNG8, CCT5, RAB27B, MECP2, TRAF3IP2, TNFRSF13B, POLB, ASCL1, PSMD8, ROCK2, RGR, NXN, HEPACAM, CTCF, SYNJ2BP, SCAP, LGALS1, PCGF5, SOX10, PRKCE, GAA, NME3, HEY1, EXOC4, L1CAM, RRM2B, DNMT3A, HPRT1, GPAA1, VEPH1, SMARCD3, SCO1, IFT172, NNT, RPS24, IL18RAP, POLK, SERPING1, EZH1, RPL24, TUBB3, PAQR8, RPS7, LACRT, TRPM4, LDHA, LAMA1, NDE1, DHTKD1, NR4A2, CA4, CFHR1, ARID1A, ALOXE3, SMAD2, ERCC1, LDLRAP1, SNX16, STEAP1, EHMT1, HAAO, IQSEC2, WAS, OCRL, RGMB, FPGT, C4A, LETM1, ABL2, WWOX, NKAP, CPT2, MYH7, PCYT1A, HSD17B12, GBF1, KRT6A, MBTPS2, PARG, WRN, CASQ1, PPP3CA, CPNE7, FGD2, TGFB3, GTSE1, SLC6A1, ERCC2, TRIM32, RBMX, DIP2B, RAB11A, TRIM46, PSMC3, TOR1A, RNF149, PROK2, DTNA, LFNG, COL13A1, GP1BB, TNFSF18, STS, REST, MYO5B, GATM, EZH2, NEK2, KCND1, MRPS22, TLR9, FHL1, BRWD3, CXCL12, DNASE1L3, HEATR1, COX15, PPP1R8, ALKBH5, LMTK2, SMOC1, API5, CCM2, ERLIN2, TAPBP, PHF2, CD2AP, GLUL, ISCU, POLG, DHX15, CAV2, AXIN1, G6PD, ANXA6, PKP2, CPAP, TFB1M, VAMP3, RPS29, SETD1A, HMBS, ATXN2, BRCA1, RAP1B, PPARA, KIF3B, ART4, TRAF7, PLXNB2, NCBP1, NCDN, ATP2A3, OMD, PKD2, NRP1, CCT3, IL12RB1, ITCH, BRSK1, HOXD8, LGALS9, ATP1B2, TFDP2, SLC30A1, ABHD8, ALG11, RBBP8, FLI1, MTM1, TAC3, LTC4S, TBC1D2B, GLB1, CALM2, ZRANB3, SH3PXD2B, DNAH1, DHH, ANAPC11, CD44, KCTD6, BIN1, RNASEH1, GPC3, CYP27B1, TSEN34, TECTA, ACADVL, ALDOC, PQBP1, MAPK1, SLC8A1, FBLN1, SLC35D1, NID2, KCNA1, PPT2, GPD1L, MCM3, COLEC11, SIRT7, RAB11B, PELI1, MKKS, F13A1, NFKBIA, IKBKG, GAP43, SNCA, RPL27, ARNT, RIT1, ATP2A2, NF1, PSMA1, GUSB, PRKCQ, KIF5B, NFKB2, HMGB1, PICK1, DNAJB13, GPSM2, PTCHD3, TANC1, MAP2K2, FKBP14, PNPT1, MRPL19, GTF2H5, IFI35, CBFB, DDHD2, PLA2G2D, DHX37, MAGEL2, COQ2, SRD5A1, MTO1, RFWD3, CYP4V2, ELMOD2, VIL1, APOC2, ACSBG1, CD244, VASP, WDR35, HIVEP2, CARD8, PCTP, SPAG1, P2RY12, AATF, ATM, PCNA, DHX38, RAE1, HSD17B7, OSM, TGFB1, OXA1L, LBR, RNF40, P2RX4, FBP1, MTMR4, RAC1, CHD7, SLC25A12, ALDH3B1, TKTL1, ALK, USP25, CELSR2, FADD, PSMC2, KATNB1, MAP3K7, PLAG1, NAT8, MYH9, GUCA1A, CHRNA6, ARF6, SCN5A, OFD1, PYCR2, FGA, PTPN1, NLRP1, MYO18A, CLCNKB, MAPK10, ISG15, VPS28, PHF23, ITGB5, CDH23, BCAN, CHST3, CPSF1, SIN3A, H6PD, PSMB8, MCM3AP, EPB41L5, COP1, NF2, HIRA, TXN2, ITGA3, NAT1, AMMECR1, FANCA, PDPK1, SETDB1, TRIM74, GMPPB, MAF, C9orf72, NHERF1, ALX3, MTHFD1, HIF1A, F2R, BBX, SMAD3, GATA2, GAS1, TNRC6A, PSAT1, DVL1, GZMA, MSH6, PTPN11, TLR4, LILRA5, NDUFV3, PEX1, TTR, PDK1, DERL2, COG7, UXS1, PHKG2, FZD5, CHMP2B, HLA-DRB3, NFIX, CLEC4D, PCDHGB1, MPZ, NDUFA13, XPNPEP1, MVK, MAP2K4, PTK2, PPARD, PADI4, CFH, PDE4B, SETBP1, PDHB, KIF24, RASA3, SRF, HBB, MAD2L2, TSPYL6, SLC20A2, AIP, SLC18A2, AAAS, RFXAP, CACYBP, MRPS5, ALOX15, FANCE, BRD4, IFNA8, MAD2L1, ADAMTSL2, TTC8, COL2A1, NR3C1, ZBP1, LUZP1, VHL, MED25, SFTPB, GNB1, SEMA3E, IGLL1, SETD3, GAD1, DNAI1, KISS1R, CTNNBIP1, PLCB4, ATP13A2, BLM, XRCC1, TFE3, COL5A1, GFRA1, PHF20, BOK, IRS1, SDCCAG8, SDHB, KCNJ2, N4BP1, NR2E1, LYN, DHX30, INPP5E, IFT81, IGFBP1, SRRM2, RPL21, ALPL, BOLA3, PRKCD, TEK, GHRL, SERPINA1, AQP9, DRD5, SND1, VAMP1, EXT1, HADHA, PSEN1, IFT80, OR2T1, GRM4, BMPR2, FYN, HDAC2, COL9A1, RHOT2, RANBP2, PHF6, RIPK2, JPH2, MAPT, PPBP, HCFC1, PDSS1, FGF2, IDH2, CDC20, MEF2C, POLR2L, TNFRSF21, MID2, ZBTB16, COLQ, WNT16, NUMB, STX7, KCNB1, PTPRC, TSEN54, IL27RA, RAB25, GLI3, GCH1, WASL, ISL2, TRPC1, WDR48, SYNJ2, XRCC4, PEX16, FBXO8, YME1L1, AFF4, SLC38A2, CAPNS1, CLPB, UGCG, RHOA, KRIT1, RAB3GAP1, BDNF, P2RY1, GPX1, VPS4B, TESC, MAB21L1, CAPZA2, HSF1, COX10, IL18R1, WNT7A, FBXO5, C5AR1, SOS1, ANXA5, ICAM1, TFDP1, CHMP6, MYO9A, SHOC2, KCNK18, CRYGA, DPH1, GJA10, DERA, ANXA1, TLR3, SH3GL1, TPM3, CAMTA1, GSN, PLOD1, MAP3K9, GAD2, FKRP, SLC9A1, IRAK2, CLIP1, PKLR, CACNB3, STX1A, RAB27A, MBD2, QKI, NUP107, PSMC5, WDR73, LGALS3, DTNBP1, PIK3R2, FCGR1A, TLR2, MT1E, ZDHHC2, ACSL4, MBD4, SIX3, PRKAG2, COL1A2, PIGL, TBXAS1, ARL2, GAMT, GSTO1, DOCK8, POMT1, HTR2A, ITGB3, CD36, AKT1S1, ZNF408, MRPS2, PI3, OAS1, DGUOK, CLASP1, FOXP1, LIPT1, ARID5B, MRPL48, ZIC2, MYOT, HYLS1, TNNT3, TMEM100, PITPNA, ANGPT1, IL17RD, NUP62, P2RX2, CXCR4, KIT, SERPINF1, XRN2, EPHA4, GBA1, FZD9, HLA-B, SUPV3L1, RPL9, IL2RA, PRKAR1A, CYP4A11, SPTBN2, ZC3H12A, ARRB1, TRIAP1, SRP9, NKX3-1, ALDH9A1, CFTR, MTMR12, ABHD6, USP30, VAMP2, NPY2R, PPP1R11, PDK4, ACAT1, DR1, SCRT2, PRLR, NDFIP1, RAD51, CCL19, CREBBP, PGM1, FHL2, PITPNM2, ERF, TRPV4, MEOX1, KIF5C, CTNNB1, ANAPC5, PSAP, PDK3, TK2, ABCB9, LMO2, NUP93, PDGFA, CHRNE, SSR4, PIN1, CD99L2, KCNRG, GBE1, GNGT2, ZMPSTE24, GRB2, LRP5, WNT2B, LTF, PDGFRA, PANK2, FBXW11, LDB1, TOP3A, TGDS, KRAS, GLYATL2, PIF1, SLC11A1, TCF20, GNPTAB, EVC2, CDC50A, GBX2, PABPN1, PRKACA, DNAJA1, POLR2H, ABL1, ALDH1A2, PTPN12, FOXP3, NR2F2, MGST2, PDGFB, MAPK3, ITK, PLAU, IFNG, SEMA3A, GPR35, SHH, EIF2B1, NFKB1, POM121, MYO1C, CD207, MARVELD3, GRIN1, MMP9, FCGR2B, DPM3, TRIP13, FZD2, SAMD9, PDCD4, PCSK5, YWHAH, MAX, PTEN, PIK3C2A, BAP1, SDF2L1, OR52L1, RPL37A, DLL1, FKBP1A, TTN, ACOX3, BBC3, FBXL5, IL1B, CYFIP1, SERP1, AIPL1, TBX18, PPP2R5E

Column: 12920_2022_1306_MOESM3_ESM.xlsx-GO_gene_sets_used_in_the_GSEA-Unnamed_87
Caption: Additional file 3. GO and KEGG gene sets used in the GSEA
Genes (1475): FAM3A, NCAM1, NEDD4L, CDH15, ANK3, NDUFV1, SPTBN5, TBC1D7, CUL4B, ELOVL7, PAFAH1B1, RAF1, GUSB, STXBP1, STAG2, MDFI, CEACAM1, ACAD9, MYOCD, TNFRSF12A, KCNK3, NR0B1, ULK1, IL10, IFITM1, POMGNT1, NDUFB3, SEMA5A, BACE1, FGF23, SH3TC2, ZNF408, PRKCD, GPT, DYRK1A, NOL3, DRC4, AHR, SLC4A8, HOXD9, OXTR, FAH, PLAG1, FBXO10, RBM8A, PSTPIP1, BIN1, IRF2BP2, SPRY2, GPRC5D, ANXA3, GHRL, METAP1, PDK2, GATA4, NDUFA13, WIPI2, SNX6, XYLT1, RPL11, ITPR1, SMARCD1, LDHC, TMEM79, GALNS, REN, FABP4, TSG101, RCBTB1, LMOD3, UBE2O, CCL4, CLPB, PEX3, TGIF2, PRKACG, LAMA2, NOS3, ATRX, EVC2, TBX22, ACTL6B, MDH2, TUBG2, CD1A, GDF3, IFNGR1, SURF1, PNKP, CNOT2, PIGM, CD244, ERCC6, PTPN11, RAB33B, ADIPOQ, DCP2, PIM1, FLCN, HERC1, EPHB2, UBE2N, B4GALT7, SH3BP1, MAPK15, HELLS, ATRN, PML, TCF4, EMD, POLG, RHOA, PIK3CA, RAB3A, MARK2, DYRK2, PLCB3, P2RX1, KIF7, MX2, PSMD9, CD177, SETMAR, CACNG8, GAS1, PDHA1, LETM1, EIF4EBP1, WAS, DKC1, SCN10A, LAS1L, APRT, PIM3, PAK3, LEMD3, BIRC2, FKBP1A, TEK, PDCL3, XBP1, MAF, RTN2, MAPK8IP2, EBP, RAB11A, CACNG6, ARL3, CD9, NFIX, FASTKD3, VAC14, MYOD1, SERPINA4, HIPK2, DPY19L4, ADIPOR1, IGBP1, AIP, CROT, RASA1, GJA5, CDKN1C, CRTC1, NEFL, CAMTA1, MAFA, FANCE, NUCLEOLIN, SLC33A1, DCHS1, IKBKB, ITPKA, LYN, TFG, ERCC1, GTF2H5, USP9Y, SLC26A6, AKR1B1, KLHL18, BMPR1A, FXYD1, PAX1, DVL3, GOLGA2, RAB26, GDI1, ELOF1, IFNG, RAE1, PSEN2, ROCK1, ST3GAL5, ASGR2, EFNB2, MRPS23, RPA2, MON2, DLL1, MTM1, NUMA1, MME, KIF13B, SYNE2, DAP3, SIDT2, CDKN2B, TNFRSF1B, GCLM, UNC119, CEP290, CIITA, ATP10B, NFKB2, SGPL1, FBXL18, IFNA10, WT1, PF4, POP1, RBPJ, SLC13A3, UNC5CL, KLF10, NIPBL, PSMC5, COG3, HMGA2, KLHL20, ISCA1, PKP2, CHAT, SPN, ATN1, PKP4, NPHP1, BCL11B, MTDH, MSH2, SYNGR1, LRIG2, SPTBN2, DYNC2H1, NTRK3, DCC, GFRA2, GPHRA, NPPA, CLCN7, COQ3, CELSR2, CALM1, TERF2IP, MECP2, TYROBP, PSMD3, AGRN, TMEM67, ALOXE3, HSPG2, NSUN3, ATP6V1E2, SHQ1, FTO, ADAMTS13, MGMT, BRSK2, JAM3, CELSR1, SHMT2, PRDM13, AAAS, SUOX, XRCC6, C1R, PIGO, CENPH, CXCL14, CLSTN1, ZFYVE16, ISCU, SLIT2, PRCP, RASA3, HPGD, TRIM11, PLEKHJ1, RRM2B, TTC8, GNPTAB, PRKAR1A, MRPL14, CHD1, SNCA, SERINC1, BACH2, KREMEN1, NKX3-1, TBC1D2B, GATA5, HSPA1B, SP100, RAB1A, CXCL5, FANCA, ASXL2, NUP133, WNK2, AKR1C3, ABCA5, HSP90AB1, MYD88, LIMA1, LDLRAP1, PRKAA1, PSME2, PURA, PPP1R13B, THRA, CLASP1, SLC30A2, NTNG2, PHC1, PAX2, GABRG2, PRTN3, FLI1, PDGFB, RPS23, INSR, CHD6, PPARG, GSTP1, FOXC2, PELI1, RAB11FIP5, TPM1, NCOA3, RPL26, MRPL41, RTN4R, DCLRE1B, TBC1D10B, SLC17A5, DCTN1, NQO2, TRERF1, PDE4D, MOCS1, CLIC3, HGD, ARL6IP1, WNK1, GOLPH3, PARD6G, KIF11, STT3B, PSMD2, NARS2, OMD, NPC1L1, F2RL3, NR4A2, RPS15A, GPC3, ITGB1, NEK1, BCAP31, TRIM56, TNFSF12, SLC1A3, PRKCE, SH3GL2, PLXND1, MDM2, SLC7A6, ING5, GDAP1, C5AR1, NUP88, SHH, ISLR2, TRAF3, ABCC1, NENF, MUSK, NSUN4, REST, SLC13A5, BRAF, TBX20, IRGM, USP7, PKD2L1, PPARD, NR1D1, MYH11, AGXT, USP8, SLC12A8, ITPR2, DUSP1, PCSK9, PARD3, CNOT1, MEFV, CDKL5, RHOT2, SLC9A1, VIL1, TBK1, SPINK5, USH2A, ERCC5, SPHK2, MTHFD2L, SNX24, SFTPC, IQGAP1, SLC39A14, POLE2, CCDC8, RAC1, GPT2, MS4A1, SCN9A, PLEKHA4, TFRC, DEF6, WDR19, SUV39H2, IGF2R, PEX10, GAMT, DHX32, PEX14, POLD1, RABEP1, TNKS, E2F4, COL6A3, ACAT2, COL1A1, NLRP1, STX11, PDGFRA, DPP4, COL2A1, SLC44A1, SMAD7, FTSJ1, EPHA1, OR2AG2, BAD, PSMC6, PSMC4, ATP9B, NFKBIA, TAF10, SMARCAL1, XRCC1, ZDHHC1, THBS1, IRAK1, HLA-DPB1, PLXNA2, TAB3, PEX16, RPS21, AHSG, SLC6A1, RUNX1, PDK4, ACTG2, SLC25A5, GDPD1, PSMB1, FUBP3, SLC25A28, STK39, RHOQ, SPRED3, SOCS1, NUFIP1, NAV3, CYP26B1, SREBF1, HNMT, FANCB, ANKRD26, IL23A, KPTN, SGCG, GRIA3, RPL36, NLGN3, NDRG4, WDR26, PRDM5, FSCN1, TERF1, UNC13A, IFIH1, NAT10, TRPM2, SLC16A6, TF, EZH2, KLRC4, RPL27, CENPM, TLR1, MBTPS2, SYNE1, AFF4, GABBR1, ARRB2, NYX, CRYGS, VDR, BRD1, NRAS, PLEKHM1, CHD4, HYAL2, LGALS9, SBDS, RENBP, MNAT1, PTPN13, SLMAP, MAD2L2, GNAO1, NEDD9, FURIN, CHMP5, HDAC4, LRRK2, CLASP2, TWIST1, ELAC1, KCNA1, JAG1, ZNF639, RPS6KB1, PACS1, GTF2A1, HSPBAP1, RLBP1, RGS4, GNAL, HIP1R, SNX12, MYADM, ABCD4, NUP93, GLRA1, MRPL36, RND2, TUBGCP2, YWHAG, PRPH, SLC10A7, TPM4, PPP2CA, LY6E, SERPINB9, PXN, RB1, TRPS1, PPIA, CDC26, MAPK7, UPB1, EDN1, DNM3, ATP8A2, SMURF2, PRKCA, MFNG, NDUFB8, CNTNAP2, EEF1A2, JUP, ACAT1, SYTL4, SERPINE1, FRAS1, RAD51C, GMPR2, TNKS2, EPB41, FDX1, RPAIN, CYP2U1, ALPL, EFTUD2, DHX37, SHMT1, KCTD6, CLCNKA, EHD2, HTATSF1, KCND3, LDB1, PANK1, SHANK3, PKN1, VPS4B, CDC16, RIPK2, MAN2A1, KCNJ5, ACVR1, TGFBR1, FABP5, NUP188, KIF6, COPA, ORM2, UBTF, KRTAP12-4, ABHD5, SDAD1, HMGB1, RBP5, ARF1, POMZP3, TP53, RSAD2, PLOD3, PLD1, EPHB6, OBSL1, PLA2G4C, FOXP3, MPL, GFPT1, UQCRFS1, LYZ, SAMD9, ADSL, PSME1, IRF5, DVL1, SIRT1, GMNN, PFKL, TUBGCP6, HSPD1, PRAM1, PTK2, APLN, NPM1, SDHC, PDPK1, COMT, RPL22, PDIA3, HGF, RAD21, PTPN3, ATP6V1G1, KCNQ1, CHST3, RAB5A, MYO9B, VCP, TLR4, SLC11A2, RUNX2, PPP3R1, ANKRD33, VRK1, DNASE1L1, PINK1, MITF, HCK, KPNA1, HDAC9, PTN, BCORL1, RERE, GPSM1, INPP5D, MAP2K5, RAP1A, CDK8, SLC6A12, PIGT, UPF3B, RAB3GAP1, LGR6, SIRT4, NNT, AXL, DACH1, GLA, UGP2, KRT16, ZFP36L1, POLR1C, RGS3, OGDH, PRLR, DYNLT1, MAGEL2, OPN1SW, PTPRN2, MAP2K7, COX7B, CUL3, CYP4F11, AKTIP, TMEM102, DPF2, TLR3, ATP1B2, MTHFR, SLC25A37, HIVEP2, GFM1, GABRA4, MORC2, TGDS, ANGPT1, RPS25, NUPR1, LIMK1, SWAP70, ZDHHC9, PKD1, CRIPT, FUT8, TREM2, GBP1, USP15, NDUFA1, ENTPD1, WNT7A, SMS, ARFIP2, PTPRC, GAD2, RASSF2, ZNF703, MFAP4, PRNP, SCN1B, APP, PRMT7, PPP3CB, RPS7, KCNAB2, RPL7A, VPS35, DVL2, ZDHHC3, ATP13A2, TRIO, EHHADH, PRDM1, GPAM, MPZ, SRP54, BRCA2, MFAP5, SLC25A22, SET, RPS17, CYP4B1, NCK1, DHX16, RGN, CBR1, EREG, MESP2, AMD1, STEEP1, FASLG, ANAPC7, PPARA, PTEN, YBX1, FBLN5, ATP1A3, PTK2B, FBP1, CNNM4, SORL1, ZC3H12A, ACSL6, TRIP12, EIF4G1, FHIT, STAT1, JPH3, ELN, NTNG1, IL18, HEXB, SIRT7, LRRC8E, PDE6A, CTTN, HRAS, PYCR1, MCM6, RAC2, ITGB3, CNOT6, NPFF, POLR2I, PIK3CG, OR1J2, RPGRIP1, HSPB1, ARRB1, GJB1, CASP3, PIAS4, PSMC1, SYK, XRCC4, MFHAS1, DNAJC3, ATF7IP, EPAS1, LRRC8C, NSUN2, SLC16A2, VPS33A, CNOT8, BBS7, RRAS, OTUD4, IMPA1, CNOT7, TRIM8, MN1, ETFA, NME4, HLA-E, SAR1B, FFAR1, BTG2, ATP2B1, PABPN1, FHL2, EIF2B5, SDCCAG8, MAGOH, ICAM1, PTDSS1, PDGFRB, SMARCA2, PVR, MED25, VAMP8, HS6ST1, DYM, KCNMB4, SOD1, MUC20, AGTPBP1, OAT, PLA2G4A, EPB41L5, UROD, EGF, PSMC3, OTX2, PSMD1, PPEF1, TTK, GALNT3, MEGF10, CD47, GMEB2, ZNF304, F5, WDR73, RPGR, PRPS1L1, CAPN3, FSD1, ACTN1, SLC12A6, HEMK1, KCNN3, GLO1, DEFB106B, COG7, PTCH2, MAPK3, POLA1, MCM4, AXIN1, RPL24, KPNB1, MRPS7, PGAP1, REEP1, VCPIP1, ST3GAL2, SQSTM1, LRRTM3, NEUROG1, CTCF, GABRA5, GPR15, MAP6D1, RNF40, HOXA2, FADS2, CCNA2, DGCR8, CCR2, PUS7, NLGN1, GNL1, SLC25A24, PPA1, INSC, DUSP6, SPRY4, BRCA1, MIER1, CAPZB, MAD2L1, TG, SYCE1, TTC4, WNT16, RYR1, FLNA, CRKL, GP1BB, PIGA, GFI1, SEMA5B, SLC6A8, STMN1, CD81, JMJD1C, DDX59, LRP8, SMARCB1, ZP3, UCHL1, IL22RA1, NHERF4, IL4, GNAI3, MCFD2, RPL10, SMAD3, GNMT, FBF1, SRF, YTHDC2, FGD6, SERPINA9, MAP3K7, RNF43, PIK3R1, NDE1, TGFBR3, SCD, EPB41L2, FBXW8, ENPP1, IFT172, CP, MYL2, SRC, RAD51, PAX8, ABL1, COL5A1, AQP2, CD36, SLC25A11, HMGB2, RPN1, ELF1, STIL, TERT, PNPLA4, MBD5, DSP, HSPA1A, TSC2, ENG, NGLY1, FGFR3, PITX2, HOXA7, IVD, FAT4, ODC1, ANTXR2, XPA, HK1, KIFC1, SEMA3E, NBL1, MMP14, CXCL9, SLC8A2, CLDN18, CAV2, TBCE, LIG4, UGT8, SGTA, ATP6V1A, ANAPC1, RABL3, ERBB2, ERN1, KIF1C, VPS37B, VAMP2, DMPK, CYP1B1, POLR3A, ATP2B4, EHD3, FYN, HLA-G, LSM5, SFRP2, FREM2, TMED7, STUB1, PSMD10, TPR, P2RY1, HLA-DQA1, MAX, PLA2G2E, ERCC2, ITGA3, TYMS, CALB1, SNAP25, LAG3, RNMT, KCNB1, PTPN6, EXOSC3, CLCN4, NDN, SLC39A12, OPA3, SH3GL3, DTL, TAF2, LRP5, FKBPL, ERRFI1, CLEC7A, LARP7, BCL11A, MAP2K1, IDH2, ALDH3B1, PPA2, CAD, MYOT, NSF, DAPK2, POMT1, SPATA7, DDX51, FANCL, GRIN2B, JAM2, GLUD1, JUND, COLQ, KIT, SDCBP2, DYNC2LI1, MASP1, PCK2, GSN, MAD2L1BP, ACTL6A, PIAS1, CRELD1, CCDC47, PTPRO, CDC5L, RBX1, HCLS1, LEP, FGF9, NUP214, PNKD, KCNK6, GK, SLC25A20, PMS1, FDFT1, RET, GPAA1, PRKCG, LIF, CNTNAP1, POMC, OTUD3, MTMR2, DNAH1, COL4A1, RFX3, TFDP2, BUB1B, SMPD1, CRB2, NUP54, PSRC1, MT1F, ATP6AP2, HTR2A, NDUFS7, VIM, XPNPEP2, HDAC1, PSAT1, CDT1, IGFBP2, LRP6, NF1, F2RL1, CD207, SRMS, IL6ST, AKT1, LTBP1, LPIN1, STK11, SRP14, ATP1A4, HIF1A, PLXNB2, PTX3, IGFBP1, EGR2, ATP7A, ADAMTSL2, INS, HMBS, STAR, CRB1, ITGB2, EXOSC2, NOTCH2, TINF2, PHLDB2, FGF21, GPX2, BGN, FER, SNX5, CD28, GBE1, IFT38, CFHR2, SIX3, ATP11C, MAP3K11, GOLGA3, LRRC8A, ABHD12, GRIN2A, RHOG, HSP90AA1, FBXO7, FOLR1, FKRP, CST3, ADAM17, PHGDH, CIDEB, DYNC1H1, MEGF8, TMCO1, FLRT2, GPKOW, HOOK3, SLC15A3, OR8D2, F13A1, PCYT1A, MKRN3, TRPM4, DYNLL1, PUS1, NUP153, IFT52, RAB43, LBR, PAPSS2, TCL1B, AGL, PIK3C2A, EIF2B2, MAPT, CCL19, SCN3A, PIGL, IGF1R, SHC1, SLC22A5, RBM39, OR4C13, IKBKG, POLG2, ARRDC3, BMPR2, WIPF1, SLC39A8, CACNG1, GABRD, SMYD3, RPL38, GUCA1B, SLC12A2, RNF126, MAPK8, KIF22, GBA1, PSMB9, RPS15, PRKDC, NRP1, CHD7, RIMS2, HIP1, SDHD, LMBR1, IL7, PRKAG2, COQ2, NDP, PSD, TAF6, APBB1IP, LMX1B, PPP3CA, HECTD1, MADCAM1, AGTR2, MKKS, CD4, MPO, CTDSPL2, BAMBI, DHCR7, FTL, ING4, IL1B, CAMK2N1, LPIN3, NPHP4, FZD2, PIP5K1B, PINX1, TOR2A, OPA1, CACNG5, KIF23, SETX, TBPL1, WRN, RPS9, TMF1, OR2A1, PLA2G3, MYOC, BBS4, LTA, WDR35, EIF2B4, GPHN, STAT3, TGFBI, CD46, SYT11, GZMA, CLDN16, PIGB, GYPC, TPM2, SYP, CAPZA1, RPL10A, LEPR, ANPEP, CRYBA2, ACADS, SF3B1, TGFB3, MORF4L2, SLC35C1, FGA, SLC24A2, WNT2, TNFSF18, HOXB1, PDGFC, BNIP3, PSMA2, PLOD1, SDC1, GCG, SPOCD1, COXFA4, JAK3, IMPDH1, ZC3H12B, RHBDD3, CAMK2D, LAMA3, SRGN, KIF1B, CNOT6L, MADD, PENK, PFN1, PCBP1, MEN1, P2RX2, PTPN22, HADHB, DNAH10, NUP107, FOXF1, VAMP1, CCBE1, PANK2, CYP2R1, SKIC2, YY1, SMO, RIPK1, PTGER4, MAP3K1, DIAPH1, DRG1, COL7A1, PEX7, RNF148, POLB, NFE2L2, TMPRSS4, CXCL12, PRDX6, PSMD5, ZNF16, TUBB3, HTR3A, BCOR, BAG3, PBX1, MYH7, TRIP13, ATP8B1, EFEMP2, FCER1G, GAA, TNF, DNM1L, BAX, MDFIC, TGFB1, DNASE1L3, LONP2, GSPT1, LAMB4, CALM3, CTDP1, TNFSF13, CREBBP, FXR1, CDC42, CPEB4, TDRD1, ITPK1, F7, OFD1, GPC2, PNPT1, ITM2B, BDNF, G6PD, OXCT1, FANCD2, FIGNL1, KNTC1, CXCR4, NDUFS4, PRPS2, RNF111, EGR1, GGA3, UBE2A, COLEC11, SERPINF1, THOC2, SMARCE1, CDC23, RPA3, SNX13, SHOC2, TREX1, SMARCC2, ADD3, ATP6V1B2, LRP1, FADD, LGALS2, TGFBR2, TRAF6, GMFB, NDUFA9, EP300, HDAC8, TCOF1, GFRA4, LAMP3, C3, RPS19, HES5, MAPK1, C4A, SMC3, PEX11B, NMI, CXXC1, APOA2, FOXH1, ZNF236, MVK, BAZ1B, HIRA, ARHGEF7, HESX1, PSMB4, DPYD, SIX4, GLI3, DERL1, KRAS, TCF7L2, CAV3, NONO, FGF2, PPBP, PAM, GAS6, TMC3, PPP1CC, SMAD6, IL12A, FOXP1, ACADM, SRI, KMO, LRRTM2, ZBTB7A, ATG3
